Gene lists read by software from the paper's tables and supplementary files (Rummagene). Names were converted to human gene symbols, whatever the organism studied; row order is not kept.

Genes (188): DNTTIP2, ONECUT2, TMBIM4, OR2T12, UBB, LSM14A, PAX9, SPRR3, RPS9, IKZF4, RBM28, SPOP, KCTD11, MOG, ARHGAP28, NOP58, RPS16, OR6X1, TMEM132E, ATP13A5, NUMA1, RAB38, HMGN2, TBC1D5, KAT5, CMIP, CES2, CYTH1, ZSCAN26, ACTG1, APBA1, CLCN7, NTN3, AVP, SNX13, MPHOSPH10, CHN2, DDX56, NIBAN2, FBXO33, POLR2E, TCL1A, TMC2, RPS11, ZNF658, RPS13, NMT2, LSM12, UBE4B, SLC39A7, RPS24, SYVN1, NUDT13, PDE12, NEXN, ZZZ3, PIK3R6, KCNK16, TEX44, CRK, PPP1R3B, LYG1, LGI1, NOX1, SFXN3, CARMIL1, H2AC16, TECTB, SLC22A16, POLR2C, SUPT5H, ARMC2, SCN1B, SCAF1, OR9K2, RASAL2, DDX19B, FAM110C, PDE6H, OPTN, KLF16, RPS5, PRR19, EPB41L2, CCDC22, TOGARAM2, APOBEC4, ASCC2, RBM43, VCPKMT, AAMP, FBXW8, UBA52, CBR1, THAP1, SELENOV, RSL24D1, F8, OR6B3, MRPL34, OR52A5, RUSC2, PIK3C2A, OR2T11, GRB2, RPS14, GJC3, PCTP, CFAP410, OR2AK2, ARL11, TAPBP, CNOT1, KRTAP13-2, ZNF684, ANXA11, AP2M1, OR5I1, RNF169, TNFRSF8, SP7, MMP25, WNT4, TNFRSF21, RAI1, OR10A2, FAM193B, PXMP2, RPS4X, CILP2, HES4, LRRC71, TERF2, SYNE1, OR9I1, RRN3, KCNAB1, HLA-B, CCDC34, CNPY4, COPB1, DLGAP1, PRL, RGN, CRYBG3, GCLM, ST8SIA2, INA, LRRTM1, RPS28, COL9A3, RPLP2, NOMO1, GIN1, ANLN, ZNF76, C16orf54, APBB1, IL1B, C10orf62, OR2A4, IQSEC3, ZAN, NODAL, POLR2J3, XCL2, SELL, THAP6, RPL8, UBC, SAMD15, ANKHD1-EIF4EBP3, LIN28A, UPK3B, SPAG1, TRPM3, TSGA10, H2BC17, NXF1, LRRC4, EPSTI1, GLRA2, NDUFS3, CHAF1A, CEBPD, NKAIN1, TUFT1, RPS3A
Column: NIHMS943895-supplement-2.xlsx-Table_S1_3_St_Dev_Hits-HGNC_Symbol

Genes (188): LSM12, RPS4X, RAB38, SAMD15, PIK3R6, TNFRSF8, POLR2E, UBA52, FBXW8, OR52A5, CNOT1, OR2A4, ZNF658, RPS5, KLF16, OR2T11, LIN28A, CCDC22, CILP2, APBB1, TNFRSF21, UBC, TMC2, CYTH1, PCTP, EPSTI1, ACTG1, IL1B, APOBEC4, VCPKMT, NODAL, GCLM, ZNF76, NIBAN2, DLGAP1, H2AC16, MRPL34, LYG1, RUSC2, H2BC17, ARL11, AAMP, PXMP2, PRL, SP7, NKAIN1, SLC39A7, WNT4, GIN1, TMEM132E, TOGARAM2, OR2T12, F8, LGI1, TMBIM4, RPS28, AVP, SCAF1, XCL2, ARHGAP28, NTN3, CRK, SLC22A16, SFXN3, KCNK16, RNF169, TEX44, OR6X1, RPS9, CHAF1A, INA, ZNF684, CARMIL1, HLA-B, KAT5, TECTB, IKZF4, RPS14, PAX9, RRN3, RASAL2, RPS13, RSL24D1, ATP13A5, OR2AK2, PRR19, RGN, KRTAP13-2, AP2M1, SNX13, ANKHD1-EIF4EBP3, COPB1, TAPBP, CMIP, OPTN, TCL1A, NUDT13, NMT2, ANLN, SPOP, ASCC2, CCDC34, ST8SIA2, FAM110C, SEPTIN12, COL9A3, RPS24, NEXN, CBR1, POLR2J3, C16orf54, OR9I1, TRPM3, CLCN7, CEBPD, SPRR3, UBB, ONECUT2, NOX1, MMP25, UBE4B, LRRC4, KCNAB1, RAI1, C10orf62, POLR2C, TBC1D5, GLRA2, UPK3B, NOP58, PIK3C2A, FAM193B, PDE6H, CHN2, OR6B3, NUMA1, RBM43, ZSCAN26, DDX56, CFAP410, GRB2, MPHOSPH10, DDX19B, THAP1, IQSEC3, SCN1B, APBA1, OR5I1, DNTTIP2, SYNE1, OR10A2, NOMO1, NDUFS3, SUPT5H, TERF2, TSGA10, HMGN2, ARMC2, RPL8, PDE12, GJC3, RBM28, SYVN1, RPS16, ANXA11, KCTD11, CNPY4, MOG, ZAN, LRRTM1, SPAG1, TUFT1, EPB41L2, LSM14A, RPS3A, NXF1, FBXO33, RPLP2, PPP1R3B, ZZZ3, RPS11, OR9K2, CES2, CRYBG3, HES4, SELL, LRRC71, THAP6
Column: NIHMS943895-supplement-2.xlsx-Table_S1_3_St_Dev_Hits-HGNC_ID

Genes (178): IKZF4, MRPL34, RASAL2, SFXN3, RPS11, NXF1, THAP1, RBM43, PXMP2, FBXO33, HES4, RAI1, CYTH1, ARL11, KLF16, RGN, IQSEC3, OR6B3, CRYBG3, RPS9, LSM12, TECTB, RSL24D1, NDUFS3, RNF169, DLGAP1, SNX13, SP7, LGI1, TOGARAM2, ANLN, APBB1, SPRR3, DDX56, TCL1A, CNPY4, GRB2, GJC3, VCPKMT, NUMA1, SELL, MPHOSPH10, LRRC4, AP2M1, SAMD15, SUPT5H, ZZZ3, EPSTI1, SYVN1, OR9I1, ASCC2, SLC22A16, GIN1, SPAG1, POLR2C, OR5I1, COPB1, THAP6, AAMP, RPS3A, RPS14, APOBEC4, KAT5, COL9A3, NOX1, IL1B, OPTN, CLCN7, TSGA10, PPP1R3B, SCN1B, SELENOV, FAM193B, F8, RPS16, NOP58, UPK3B, OR2A4, SEPTIN12, TERF2, RAB38, DDX19B, PIK3C2A, RPS13, ARHGAP28, LSM14A, ZNF76, CNOT1, XCL2, HMGN2, OR2AK2, NOMO1, ATP13A5, SLC39A7, TMEM132E, PAX9, INA, PDE12, TEX44, OR9K2, CHAF1A, LRRC71, UBC, CCDC34, CEBPD, TMC2, NODAL, KRTAP13-2, ST8SIA2, CBR1, OR2T12, TBC1D5, RPL8, MMP25, NKAIN1, TNFRSF21, RPLP2, RPS28, C10orf62, WNT4, NIBAN2, RBM28, OR52A5, FAM110C, NTN3, CMIP, ARMC2, ZNF684, PDE6H, UBB, CRK, RUSC2, CFAP410, APBA1, ANXA11, DNTTIP2, RPS4X, EPB41L2, TNFRSF8, SPOP, ZAN, PRL, KCNAB1, LIN28A, CES2, GCLM, KCNK16, RPS24, C16orf54, TMBIM4, FBXW8, NUDT13, ONECUT2, CARMIL1, LYG1, LRRTM1, SCAF1, UBE4B, CILP2, CCDC22, ACTG1, KCTD11, PCTP, PRR19, TUFT1, OR10A2, OR6X1, RRN3, NEXN, UBA52, ANKHD1-EIF4EBP3, SYNE1, GLRA2, TRPM3, RPS5, POLR2E, NMT2, AVP
Column: NIHMS943895-supplement-2.xlsx-Table_S1_3_St_Dev_Hits-Ensemble_ID

Genes (20): THAP1, NTN3, RBM43, SAMD15, ANLN, H2BC17, ZNF76, SUPT5H, LIN28A, TERF2, GRB2, NODAL, NMT2, ARMC2, IQSEC3, KAT5, CRK, NUMA1, FBXW8, PRL
Column: nihms943895.nxml--HGNC_Symbol
Caption: tested screen hits results in defective rDNA transcription, pre-rRNA processing, and/or global protein synthesis (**Table 2**)  Summary of Defects in Pre-rRNA Transcription, Processing, or Global Protein Synthesis after Depletion of the 20 Selected HitsANLNARMC2CRKFBXW8GRB2HIST1H2BOIQSEC3KAT5LIN28ANMT2NODALNTN3NUMA1PRLRBM43SAMD15SUPT5HTERF2THAP1ZNF76

Genes (44): EPSTI1, CCDC22, PDE12, UTP4, NEXN, ZNF76, FBXW8, ANLN, KAT5, ARL11, IQSEC3, UBA52, RAB38, SAMD15, H2BC17, SLC39A7, CHN2, RBM43, RSL24D1, RGN, RPS23, CRK, NUMA1, PPP1R3B, RBM28, ARMC2, CHAF1A, THAP1, PRL, TERF2, RASAL2, NOMO1, LIN28A, NODAL, GRB2, DDX56, SUPT5H, AAMP, ARHGAP28, NUDT13, H2AC16, NTN3, NMT2, VCPKMT
Column: NIHMS943895-supplement-4.xlsx-Table_S4_Validation_Results-HGNC_Symbol; NIHMS943895-supplement-4.xlsx-Table_S4_Validation_Results-HGNC_ID

Genes (41): ARHGAP28, ARL11, NEXN, PPP1R3B, THAP1, VCPKMT, RAB38, EPSTI1, NUMA1, KAT5, UTP4, PRL, RASAL2, ZNF76, NTN3, ANLN, TERF2, IQSEC3, SUPT5H, UBA52, RSL24D1, NUDT13, AAMP, NODAL, CRK, RBM43, SAMD15, ARMC2, NOMO1, SLC39A7, CHAF1A, LIN28A, GRB2, NMT2, DDX56, PDE12, RBM28, RGN, CCDC22, FBXW8, RPS23
Column: NIHMS943895-supplement-4.xlsx-Table_S4_Validation_Results-Ensemble_ID

Genes (138): RSL24D1, HLA-B, F8, DDX56, IKZF4, TBC1D5, ZSCAN26, CLCN7, RAB38, LIN28A, DNTTIP2, SELL, RPS11, TMEM132E, TSGA10, CCDC34, COL9A3, TECTB, TERF2, TOGARAM2, CNPY4, ZNF658, CEBPD, THAP6, CRYBG3, RRN3, ATP13A5, IQSEC3, CRK, H2BC17, MOG, NODAL, HES4, C16orf54, CHN2, SUPT5H, DLGAP1, SYVN1, APBB1, NUMA1, NEXN, LYG1, AVP, CMIP, UBA52, TMC2, TAPBP, ANKHD1-EIF4EBP3, RPS13, SNX13, MRPL34, ASCC2, ARMC2, SLC22A16, SAMD15, OPTN, PDE6H, TNFRSF21, RPS4X, ARL11, KCTD11, ZNF76, GIN1, RPS5, GJC3, SCAF1, POLR2J3, LSM14A, EPB41L2, WNT4, LRRC4, CES2, CHAF1A, NDUFS3, SFXN3, FAM193B, TUFT1, NOP58, SPOP, LRRC71, RPS9, CBR1, TCL1A, RNF169, NUDT13, NIBAN2, RBM28, KAT5, THAP1, EPSTI1, APBA1, NMT2, FBXW8, CFAP410, MMP25, PAX9, AAMP, ANXA11, AP2M1, RPS28, MPHOSPH10, KLF16, ANLN, RPS16, CILP2, PCTP, UBE4B, CCDC22, RPS3A, NTN3, UPK3B, POLR2E, LSM12, NKAIN1, TNFRSF8, TRPM3, GRB2, SCN1B, RGN, RPLP2, NOMO1, PDE12, PRR19, FBXO33, IL1B, SLC39A7, RBM43, PPP1R3B, ZNF684, RUSC2, ARHGAP28, PRL, FAM110C, XCL2, RPS24, RASAL2, ZZZ3, RPS14
Column: NIHMS943895-supplement-3.xlsx-Table_S2_Filtered_Hit_list-HGNC_Symbol; NIHMS943895-supplement-3.xlsx-Table_S2_Filtered_Hit_list-HGNC_ID

Genes (130): TSGA10, CFAP410, NODAL, SUPT5H, RNF169, RPS4X, NKAIN1, DLGAP1, FBXW8, SLC22A16, GIN1, ANLN, CRYBG3, TCL1A, RPS13, RPS16, UBA52, CLCN7, HES4, APBB1, EPSTI1, RUSC2, RGN, RPS14, NDUFS3, PAX9, TUFT1, PDE12, CHAF1A, MRPL34, PRL, TBC1D5, RRN3, UBE4B, LSM12, LYG1, LRRC4, AAMP, OPTN, RPS3A, CMIP, TRPM3, RPS5, RPS11, MPHOSPH10, CNPY4, ZZZ3, SNX13, SLC39A7, RASAL2, SCAF1, EPB41L2, IKZF4, PPP1R3B, SCN1B, TNFRSF21, F8, MMP25, CBR1, RBM43, ARMC2, TNFRSF8, DNTTIP2, WNT4, CEBPD, NTN3, RPS24, CES2, SFXN3, KCTD11, PRR19, POLR2E, C16orf54, CCDC22, CRK, ARHGAP28, NMT2, THAP6, RAB38, LRRC71, KLF16, CCDC34, AVP, NUDT13, TMEM132E, THAP1, NOP58, LSM14A, NUMA1, NIBAN2, ARL11, KAT5, NEXN, FAM193B, PCTP, ZNF76, NOMO1, ATP13A5, TECTB, DDX56, TERF2, PDE6H, RPLP2, ANXA11, RPS9, RPS28, SAMD15, GRB2, RBM28, SELL, GJC3, FBXO33, UPK3B, AP2M1, IQSEC3, ASCC2, FAM110C, SPOP, APBA1, ZNF684, CILP2, TOGARAM2, COL9A3, RSL24D1, LIN28A, IL1B, XCL2, ANKHD1-EIF4EBP3, TMC2, SYVN1
Column: NIHMS943895-supplement-3.xlsx-Table_S2_Filtered_Hit_list-Ensemble_ID

Paper: PMC5828527
